Paper: PMC11742998
Source: Rummagene, which extracts columns of genes from supplementary tables. Genes are given as human symbols even where the study used another organism, and not in the table's order.

Column: 40001_2025_Article_2273.nxml-Table_1-Target
Genes (8): BCL2 BDNF EGFL7 IFI27 MAP1LC3A MMP9 NRAS RUNX2
